Paper: PMC10232363
Gene lists read by software from the paper's tables and supplementary files (Rummagene). Names were converted to human gene symbols, whatever the organism studied; row order is not kept.

Column: 41586_2023_6073_MOESM15_ESM.xlsx-Supplementary_Table_2-Supplementary_Table_2
Caption: 0.05 between these groups using the Cancer Cell Line Encyclopedia (CCLE) data19 (Supplementary Table **2**)  CCLE expression profile of PDA cells identified as uridine high versus low consumers/metabolizers
Genes (672): ACSL1 KIAA1549L MEIS3 E2F2 VSTM2L ZFP3 SRFBP1 RAB10 SPOCD1 VAMP4 KCNT1 L3HYPDH PPFIA1 TTC8 HAUS4 MBIP MLYCD CPT1C ACACA OR51I1 AP3M1 IGSF21 RPS19 MTERF3 ACAP2 RAB33B PDGFC BLNK TSHZ1 PEAR1 RAB1A LDLRAP1 RBMS3 RPS6KA1 CKAP2L FRY USP54 WASHC4 FBXO28 MAP1LC3C GMDS PRR12 ZNRF1 ZNF282 PIH1D1 TNFAIP8 MITF ZDHHC3 SLC2A13 FITM2 TAB2 GHDC MSN TOGARAM1 RP2 RIN2 DDX24 VPS45 NIPSNAP1 API5 EIF4G2 HRCT1 PPP1R2 C14orf119 CIPC RABEPK NEDD8 KCMF1 IL6ST RBM34 AGR2 S100P B3GLCT SLC35F2 TRIM6 GSTZ1 ALG12 CA5B CAMTA1 AKT1 BCL9L GATM GATAD1 EPHA4 LATS1 YY1 ZNF135 CACNG3 KLK1 CPSF4 CBL RECK NFE2 ZNF226 KIF21A ZNF479 YLPM1 RELCH SFTPA2 BLID APOC1 ZNF169 PDE8B BTBD7 CRY1 PARD6B HID1 TNNC1 TADA3 FOSL1 GEMIN2 SPIRE2 CD81 HIF1A LIPE ZSCAN31 VRK3 PGAP3 MCCC1 SLC25A43 TRIM25 SYAP1 DUOX1 COQ6 NRDE2 OSTM1 C7orf25 CSK ZNF212 SLIT2 BCAT2 TMED7 PLEKHS1 DCAF5 DDX21 PRXL2B CAPN8 CTTN CTSE EPS8L2 ABHD4 CD1D CHURC1 ABCA4 GLRB ARHGEF10L MAS1L ATXN3 TSPAN4 PIK3C2B ANXA10 HUS1 VSIG2 ZFYVE26 CCDC112 PPP1R3E ISLR2 PNO1 FSCN1 VILL MAPK3 TTC9 TNFAIP1 AP1S2 RPL13A PRIM2 RFK DNAJC6 ANKRD9 ETFB PRKCZ RHEBL1 INPP5J TLE2 PAGE4 SDE2 SLC3A2 CDIN1 ARHGEF16 PTOV1 SEMA3A C1orf159 SAP25 BRPF3 C21orf58 PCOLCE2 ZSWIM7 SMIM14 SPAG1 ETFA TSPAN2 CTAGE1 TRPM4 RTN4 POU2AF3 PRMT2 MOSPD3 PCTP RGMA KIT YTHDF2 TECPR2 NUBPL UNC45A MYPOP ZCCHC7 COA8 NUP210 GOLGA5 GOLT1B TRIM5 NMRK2 TMPRSS4 RPS11 NOXO1 DNAJA1 UTS2 POGLUT2 NEMP1 YPEL3 CCDC85A TTLL5 CELA3B NYNRIN UTP6 BCL6 DIPK2A CIC NANOS1 SRPRA ADCY9 ARHGEF10 ALLC TRAK1 ZNF837 GNG7 C4BPA MUC1 ETV2 CHM RIPK3 FRMD4A CDC73 CHUK DYSF SERPINE1 OVOL2 SYF2 PHLPP1 SRP54 HEXD ODAD4 HMG20A MCTP2 ALG10 FUZ PSMD14 NDUFA3 FBXO41 SRRM1 RBAK NCKAP1 TRAF3IP3 NDUFB1 CPQ STMP1 TFF1 SGSM2 PNRC1 SLC26A9 NOTCH3 C1orf35 ATP5IF1 PPM1A GKN1 TSHB UBE2R2 GLIPR2 TAP2 PTS ERN2 NOP53 ABR PTPN7 ABHD13 SCAMP5 ACER3 KCNE3 NUB1 HPDL TCF24 RRS1 UBAC2 PBX1 S1PR3 ALDH6A1 MAP3K7CL VIPAS39 DNAAF11 CCNO SLC38A5 CPS1 NEMF TMPRSS3 DIS3 PON1 RCC2 SLC30A1 CALHM6 MUTYH MACROD1 KHNYN SYTL1 SSUH2 PTDSS1 CCT6B AGO4 PTER ADPRS ECI2 INAFM1 BCKDHA PLA2G10 SIRAL1 ABHD17B BRK1 CCDC110 SNAPC3 NAV3 BMP2K RNF208 GALNT12 PIDD1 CFAP418 CHN1 CCN1 PLEKHH2 CTDSPL HADH UBXN11 KPNA5 GSDMB NEK9 ZFYVE21 ATP5MF ACTR3 IFI27L2 SLC25A32 INMT ADAMTS3 SCTR SGTB NAT14 RSBN1L DNAJC1 CDC42BPB ZNF474 RGS7 ZNF503 NEURL2 JMY NDUFS5 PYROXD1 BRAF CTSH AREL1 GSTK1 COL26A1 ALDH16A1 ZKSCAN1 UQCC1 PTPRZ1 UTP25 CAMSAP2 CCDC146 MLXIPL NCDN SLC22A4 FXYD3 MYH15 GATD3 AIMP2 GTF2IRD1 GFI1 L3MBTL4 RPAP3 NOL12 PTGDR2 PRRG2 TRAPPC6B ZNF662 CPNE8 ARID4A IER5L KIAA0513 PSTPIP1 PDCD4 TXNDC9 CLVS1 PRKCD FBXW9 MED18 SLC25A30 PLAAT2 PPCS CFAP119 SOCS5 SRSF4 MEIS2 RPS6KA5 MYO1B GANC RAB27B GNS DNM1L APOLD1 SEC11A GOLGA8A QSER1 BDH2 EAPP CDC50B ZNF524 PARS2 ZNF223 DGLUCY FOXN3 HBP1 SERPINA7 C9orf152 TFF2 FAM219A CCK INTS8 PRTFDC1 PFKL PEX11G NEDD4 AGPAT3 MMEL1 TDP2 CAPG MKRN1 AP1G2 KRTCAP3 CYB561D1 ZNF285 DDX3X BICDL2 VCP ZNF615 SORBS2 SLC29A3 NDRG3 NIPA1 ANKDD1A RAP1GAP TKTL2 CTSZ REEP6 SORCS1 TTC23 TKT LPGAT1 TTC21A MBTD1 SS18 TCEA3 MGAT3 TMCO6 MSRB3 B3GALNT2 PNKP LLPH PACS2 MED9 SLC39A8 COQ4 SLITRK2 BMP3 CHD3 INTS11 RBM11 MAP2K6 DLST PIP4P2 FNDC10 RWDD2B GIPC2 ARMCX1 TEDC1 ADAMTS17 IFT27 CLIC3 PRR15L DCAF11 ZMYND12 CHMP4A MCFD2 EZH2 AMOTL2 NTNG2 FBXO33 CCNB1IP1 THRAP3 AGR3 B3GALT5 SLC25A47 MT1G VHL FBLN7 NELL2 IQGAP2 COL13A1 RPL22 MPP1 C2 PSMA6 NAP1L2 AKAP9 RIGI RECQL4 C5 CCND2 DNAJC10 IGF1R DCAF13 KIAA0319 ACSF2 KATNAL2 HIP1R CCDC91 ANKIB1 ZNF362 KPLCE MNAT1 MECR HERC3 DMRTA1 SPATA7 YPEL2 KLHDC7A C14orf93 DNAJC24 CLDN9 DGKG AKR7A2 TC2N ZNF691 HIPK3 WDR97 PTPN11 MYBPC3 THEMIS2 TECTA INSIG1 NUCB2 HYLS1 HSBP1L1 CEP128 PIGO PTPRU TBC1D17 GNB2 WDTC1 ERLIN1 C1QTNF12 TRAPPC4 SNX8 WNT11 TRAM2 CCNG2 SCN4B UGGT1 RELA PHACTR4 PGCKA1 GMPR2 SMARCC1 TAAR8 PXDN PUM1 KLHDC2 FOXD2 CEP170B RASSF9 TENT5A HMGCL CDV3 HOXA5 ACE RRP12 IDO1 DRAP1 TMEM168 GDPD3 TAS2R8 CSTB DNAH3 SYNE2 MGMT SREBF1 LARP4 SCMH1 AP5M1 GMIP RAB7A PHF1 SNX6 CAPS MSANTD3 KIAA0319L KLF9 KLF1 H2AJ RNF169 CDK17 IFT43 LYPD6 ARLN EGFR MBTPS2 UPP1 OTUD6B XPOT COPB1 LRRC58 FASTK DOCK8 ABAT TRAPPC9 SPTSSB MARCHF7 LYSMD4 CATSPERB TXLNG CHORDC1 H3C3 LPCAT4 STK11IP EPB41 IKBIP VWA7 APTX RALBP1 NMBR VPS33B SLC7A5 GUSB GLDN FAM174B MAST3 DCUN1D4 RAP1A DICER1 WSCD2 COQ10A TOX4 SLC38A1 SLC25A12 EPS8L1 ARHGAP31 DEPDC5 MUC5AC IFT172 RAB40A PPDPF BEX1 ACAA1 RASSF2 CXCL14 COMTD1
